Gene lists read by software from the paper's tables and supplementary files (Rummagene). Names were converted to human gene symbols, whatever the organism studied; row order is not kept.

Genes (83): HPSE, EDN1, SERPINE1, CCN2, EFNA1, ADGRB1, TIMP2, TGFB2, PLAU, TNF, IFNA1, SPHK1, CDH5, NOS3, COL18A1, ITGAV, TIE1, FN1, TGFBR1, CNMD, PROK2, AKT1, ANPEP, CXCL9, MMP14, F3, MMP2, TIMP3, NRP1, TGFA, LEP, ANGPTL4, FLT1, HIF1A, MDK, THBS2, NRP2, KDR, TYMP, IL1B, PGF, VEGFC, S1PR1, SERPINF1, EPHB4, THBS1, IGF1, CXCL10, EGF, CXCL8, NOTCH4, TGFB1, CXCL1, JAG1, ENG, CXCL5, FGF2, IL6, PF4, FGF1, HGF, CCL11, ERBB2, PLG, ANGPT2, CXCL6, ANG, VEGFA, MMP9, ITGB3, PDGFA, VEGFD, ID1, PTGS1, CCL2, TIMP1, ANGPT1, PECAM1, COL4A3, IFNG, FGFR3, EFNB2, VEGFB
Column: oncotarget-07-56986-s003.docx-0-Gene; oncotarget-07-56986-s004.docx-0-Gene
Caption: >2-fold higher expression in all PDX models than in the corresponding donor patient's tumor (**Supplementary Table S2**)

Genes (84): TGFBR1, CCN2, CXCL1, MMP14, IGF1, VEGFB, ANGPT2, MMP2, VEGFD, LEP, ITGB3, FGFR3, PGF, ID1, PLG, NRP1, COL18A1, HGF, CXCL9, EPHB4, PLAU, PF4, TYMP, ITGAV, TIMP1, EDN1, ENG, HPSE, ANPEP, THBS2, EFNA1, PROK2, CCL11, NOTCH4, IL1B, PECAM1, VEGFC, NRP2, IFNG, FGF1, TIMP3, FGF2, CCL2, NOS3, TEK, COL4A3, FLT1, SPHK1, SERPINF1, TIMP2, TGFB1, TNF, IL6, MDK, TIE1, SERPINE1, CNMD, EGF, F3, CXCL10, TGFB2, EFNB2, JAG1, THBS1, PDGFA, ANGPT1, VEGFA, ERBB2, FN1, TGFA, HIF1A, CXCL5, CXCL8, AKT1, ANG, IFNA1, CXCL6, KDR, PTGS1, S1PR1, MMP9, CDH5, ANGPTL4, ADGRB1
Column: oncotarget-07-56986-s002.docx-0-Symbol
Caption: in the donor patients' tumors and the PDX models was studied by quantitative PCR (**Supplementary Table S1**)

Genes (23): CXCL1, TIMP3, F3, PGF, CXCL6, CXCL10, TIMP1, FGF1, VEGFC, FN1, FGF2, S1PR1, THBS1, TGFB1, ANG, IL1B, NOS3, IL6, TYMP, ANGPTL4, IGF1, ID1, PLG
Column: oncotarget-07-56986-s005.docx-0-Gene
Caption: difference in the expression level, and this difference was statistically significant for 24 genes (**Supplementary Table S4**)

Genes (9): VEGFC, S1PR1, TIMP1, IGF1, CXCL10, F3, IL1B, TEK, FN1
Column: oncotarget-07-56986.nxml--Symbol
Caption: PCR angiogenesis array, 9 genes were found to show significantly higher expression in the BK-**1**  Angiogenesis-related genes associated with the presence of functional intratumoral lymphatics in PDX models of squamous cell carcinoma of the uterine cervixCXCL10F3FN1IGF1IL1BS1PR1TEKTIMP1VEGFC

Paper: PMC5302967
